Paper: PMC3091741
Source: Rummagene, which extracts columns of genes from supplementary tables. Genes are given as human symbols even where the study used another organism, and not in the table's order.

Column: 1471-2164-11-596.nxml--Gene_Symbol
Caption: kinases, phosphatases and transcriptional regulators but not growth factors. When comparing expression levels at **3**  Selected GO category and genes that are altered at 35 days denervation, in comparison with 7 days denervationCREBBPRNPC2PRRX1Nrip1NMIHipk2TgifLmcd1Ankrd1Ankrd2TSC22D4BHLHB3DBPATF5MGA (includes EG:23269)MLLPATZ1KLF5TEFSIM2TSC22D3MYOD1KLF15CEBPDPCGF6SOX4MAFFZNF367ASB5ARNTLLMCD1RCAN1BTG2Egr2ERBB2NTRK2PIK3C2BCMPK2DDR2ACVR2BPRKAR2BEPHB3CDC2L6PRKAB2PINK1STRADBMEX3BRIOK3TRIB1UCK2MPP6PTPRDDUSP11PPP1R3CPPM1JPTPRCPTPLANUDT4
Genes (49): BTG2 KLF5 LMCD1 PATZ1 CMPK2 TRIB1 RIOK3 TEF UCK2 TSC22D3 DUSP11 BMAL1 NTRK2 NUDT4 CREBBP PRRX1 PRKAR2B CEBPD ACVR2B RBM39 ERBB2 DBP NMI PPP1R3C HACD1 PRKAB2 DDR2 MAFF ATF5 CDK19 TSC22D4 PIK3C2B PINK1 PTPRC STRADB KLF15 PCGF6 EPHB3 BHLHE41 ASB5 ZNF367 RCAN1 PTPRD MEX3B KMT2A PPM1J MYOD1 SOX4 SIM2
